Gene lists read by software from the paper's tables and supplementary files (Rummagene). Names were converted to human gene symbols, whatever the organism studied; row order is not kept.

Genes (13): MVB12A, SNF8, VPS37B, VPS25, TSG101, VPS37A, CHMP6, CHMP3, VPS36, VPS37C, CHMP1B, VPS37D, VPS28
Column: 41467_2017_767_MOESM7_ESM.xlsx-Sheet1-Supplementary_Data_4_List_of_ESCRT_proteins_enriched_in_ARMMs
Caption: Strikingly, about a third of the ARMMs-enriched proteins (5**4**)  Supplementary Data 4

Genes (54): CD276, TSPAN15, SLC6A15, EPHA3, STX8, DAG1, LMAN2, PSEN1, TGFBR1, BSG, SCARB1, SLC39A10, STX4, ATP1B1, CDH2, TSPAN3, SLC39A14, NOTCH2, OCLN, CD63, PTPRF, ADAM10, CACNA2D1, ANO6, SLC7A1, SHISA2, KIRREL1, ADGRL2, EGFR, SLC3A2, ITGA6, CEMIP2, SLC44A1, ITGA1, ZDHHC5, SLC38A2, ALCAM, MCAM, TTYH2, CNTN1, ITGA2, LSR, SLC2A1, TTYH3, STX3, SLC38A1, EPHA2, GPM6A, CLDND1, EPHA7, TFRC, IGSF3, ITGB5, PTK7
Column: 41467_2017_767_MOESM6_ESM.xlsx-Sheet1-Supplementary_Data_3_List_of_membrane_proteins_enriched_in_ARMMs
Caption: reasoned that proteins specifically associated with ARMMs would be enriched in EVs from ARRDC1-GFP-expressing HEK29**3**  Supplementary Data 3

Genes (7): ADAM10, NOTCH2, NOTCH1, ARRDC1, CD81, ITCH, CD9
Column: 41467_2017_Article_767.nxml--Protein_ID
Caption: We reasoned that proteins specifically associated with ARMMs would be enriched in EVs from ARRDC**1**  Enrichment of NOTCH pathway components in ARMMsARRDC1ITCHNOTCH2NOTCH1ADAM10CD9CD81

Genes (176): PSMB6, VCP, SERPINC1, VPS36, EPHA2, SLC6A15, TENM3, PRKAR2A, ASNS, CAD, PTPRF, ZDHHC5, SVIP, ARF6, PSMC5, ATP1B1, LYN, WDR6, ATIC, RPS2, DAG1, CLDN12, EFR3A, EFNB1, HBB, VPS25, ARRDC1, RPL13, CAPZB, EPHA3, BSG, MBLAC2, STX4, CNTN1, HSPA6, KIRREL1, SLITRK5, PSMB3, GPM6A, SLC39A14, TSPAN15, RSU1, PSMD13, TFG, PSMA7, ZC3HAV1, GNAQ, CCT2, DNAJC7, RPS14, FASN, TUBA4B, PDCD6, ARF4, NRP1, KPNA2, PSMA4, PSMB1, PPP1CA, NCSTN, SLC3A2, TMED2, SNF8, ITCH, STX3, SLC2A1, YES1, CACNA2D1, APOE, ALCAM, PSMB5, MARCKS, ITGA4, ADGRL2, VPS37C, MCAM, PSMD11, LARS1, SLC39A10, PSMD3, PSMA8, ANO6, PSMC3, PSMC2, PIP5K1A, CHMP6, PTK7, RRAS2, LMAN2, LCP1, PSMC6, TOM1L1, VPS28, SHISA2, CD276, ITGA1, RHOG, ITGB5, UBE2V1, TTYH2, APOA2, PLS3, PSMB4, CYSTM1, SLC7A1, CCT6A, CD63, PKP2, UBA52, OCLN, VPS37D, TCP1, NEDD4, RACK1, NOTCH2, RAC1, EPHA7, SERINC1, CDH2, TTYH3, SLC38A2, CHMP3, RPSA, FTSJ1, CHMP1B, AP2A1, TFRC, ANXA4, CAPN7, RPS25, ITGA6, IRS4, SRI, PSMA3, ANXA7, MVB12A, ADAM10, SLC38A1, HSPA1A, SMPDL3B, CLDND1, FYN, TSPAN3, SLC44A1, IMPDH2, RAB10, MYH10, YARS1, UBTD1, SCARB1, NUDT5, ITGA2, PSEN1, FMNL2, IGSF3, STXBP3, CDC42, PLS1, ACLY, ARF1, VPS37B, EGFR, CEMIP2, ACSL4, STXBP1, TGFBR1, ILK, DSG2, LSR, HSPB1, ITGA5, TSG101, STX8, TRIM23, EIF3E, GOLGA7
Column: 41467_2017_767_MOESM4_ESM.xlsx-Sheet1-Supplementary_Data_1_List_of_proteins_enriched_1_5_fold_in_ARMMs
Caption: We reasoned that proteins specifically associated with ARMMs would be enriched in EVs from ARRDC**1**  Supplementary Data 1

Genes (64): PCDH7, SLC7A2, PSMD2, STAMBP, SNRNP200, SNX18, PTPN23, SDK2, UBAP1, PKP4, TAB2, EPS15L1, WWP2, MLF2, EPHB4, RHEB, NCAM1, PVR, APOC3, RPS11, ITGA7, SLC31A1, PTK2, CACNA2D2, WWP1, NSFL1C, COPA, PRKDC, RANGAP1, DHX9, SLC39A6, PCDH9, RAD23A, ROR1, CYRIB, CC2D1B, SLC5A6, RAD23B, EPHA4, PSMD7, FMNL3, PTPRD, PSMD14, TOM1, ECE1, PSMD4, PSMC1, PSMD12, MAP3K7, PSMD1, PICALM, PTPRJ, PSMD6, TAB1, NECTIN2, SERINC3, GPRC5B, TRIM32, UBXN1, HNRNPK, VPS37A, DNAJB2, TCAF1, SDK1
Column: 41467_2017_767_MOESM5_ESM.xlsx-Sheet1-Supplementary_Data_2_List_of_proteins_with_peptides_detected_only_in_ARRDC1-GFP_ARMMs
Caption: reasoned that proteins specifically associated with ARMMs would be enriched in EVs from ARRDC1-GFP-expressing HEK**2**  Supplementary Data 2

Paper: PMC5617834
